Source: Rummagene, which extracts columns of genes from supplementary tables. Genes are given as human symbols even where the study used another organism, and not in the table's order.

Genes (9): CKLF CMTM1 CMTM2 CMTM3 CMTM4 CMTM5 CMTM6 CMTM7 CMTM8
Column: 10456_2018_9638_MOESM1_ESM.docx-0-Gene
Caption: Supplementary material 1 (DOCX 4043 KB)

Paper: PMC6510885
